Paper: PMC11580655
Gene lists read by software from the paper's tables and supplementary files (Rummagene). Names were converted to human gene symbols, whatever the organism studied; row order is not kept.

Column: 12891_2024_8068_MOESM1_ESM.docx-2-Gene_symbol
Genes (96): ACTN1 ACTN2 ACTN3 ADAMTS5 ADCY8 AFTPH AKR1C1 ALPK3 ANGPT1 ANKRD2 AOC3 APBB2 ATP1A2 AVPR1A BCAT1 BCL11A CD180 CEP57 CIDEA CLCN6 CP CTSS DLG4 DMTF1 EGFR EHBP1 ELN ENO3 ERAP1 FAM110D FCGR2C FHOD3 FIG4 FLNC FST GJA4 GLRX GPR4 GPRC5B GRIP2 GSAP H4C8 HMOX1 HP HPD IER2 IRF8 JUN JUNB LIPE LPP MAN2A1 MMP3 MYH14 MYOM1 N4BP3 NBPF1 NES NFKB2 NT5DC3 NUPR1 OGFRL1 PCDH17 PDLIM7 PGRMC2 PHF3 PHKG1 PHLDA3 POSTN PRKCZ PYGM R3HDM4 RAMP1 S100A8 SCAF11 SDHA SEMA3F SLC30A3 SLC4A3 SLC6A12 SLCO4A1 SMAGP SOCS3 SRP72 SSTR2 STC1 TAOK3 TDRD3 TGFBR3 TNR TPP2 TRPM6 TSNAX TTF2 TUBA8 ZEB2
